Source: Rummagene, which extracts columns of genes from supplementary tables. Genes are given as human symbols even where the study used another organism, and not in the table's order.

Genes (5): ADORA2A, CCR5, CNR2, DRD2, OPRM1
Column: v1.xml-Table_1-Target; v1.xml-Table_2-Target; v1.xml-Table_3-Target; v1.xml-Table_4-Target; v1.xml-Table_5-Target; and 1 more

Paper: PMC13807315
